Paper: PMC4007059
Gene lists read by software from the paper's tables and supplementary files (Rummagene). Names were converted to human gene symbols, whatever the organism studied; row order is not kept.

Column: v1.xml-Table_1-Gene
Genes (27): DROSHA, PRMT7, ARHGEF19, RAB3C, GKAP1, XRCC3, TGFBR1, RAP1A, FOSL2, ATF4, CLEC4M, RFTN1, EPHX4, PLXNC1, GTF2A2, GATM, CKS2, HAND2, TUBA1C, RPN2, BRD4, HSPA9, GGPS1, SLC30A3, CPT1C, GABRG2, DIS3

Column: v1.xml-Table_3-Gene
Genes (6): ALAS2, BRINP3, AURKB, RGMB, APOL3, MAST1

Column: v1.xml-Table_4-Input_Gene
Genes (13): ATP10D, IL6, PHOX2B, PAWR, OR2T4, SLC26A1, CLPTM1, MEF2B, CTTN, TECTA, PTGFR, TAS2R20, FOXF1

Column: v1.xml-Table_4-OTE_predicted
Genes (12): AGO2, DROSHA, MOV10L1, LIN28B, TNRC6B, DGCR8, DHX9, ADAR, TARBP2, DICER1, TGFBR1, EIF4E
